Source: Rummagene, which extracts columns of genes from supplementary tables. Genes are given as human symbols even where the study used another organism, and not in the table's order.

Genes (10): ALMS1, ASXL2, BIRC6, BPTF, KMT2A, RIF1, RNF169, SCAF11, UBXN7, USP34
Column: baaa110.nxml--Name
Caption: in the tumor network, indicating a relative but not absolute increase in centrality. Table **2**  The 10 genes with the highest Pagerank scores in the lung adenocarcinoma networkRIF1USP34BPTFBIRC6KMT2AUBXN7ASXL2RNF169ALMS1SCAF11

Paper: PMC7731929
